Paper: PMC11270799
Gene lists read by software from the paper's tables and supplementary files (Rummagene). Names were converted to human gene symbols, whatever the organism studied; row order is not kept.

Column: 12903_2024_Article_4618.nxml-Table_1-Gene; 12903_2024_4618_MOESM1_ESM.docx-0-SEA_Target
Genes (10): TP53, PPARG, PTGS2, CCL5, CXCR4, AKT1, PTEN, ALPL, PTGS1, ALPP

Column: 12903_2024_Article_4618.nxml-Table_2-Targets
Genes (7): PTEN, CCL5, PTGS2, TP53, PPARG, AKT1, CXCR4

Column: 12903_2024_4618_MOESM1_ESM.docx-0-Gene_names; 12903_2024_4618_MOESM1_ESM.docx-0-TCMSP_Target
Genes (19): PPARG, ANXA5, ALPP, TP53, ALPL, PTGS2, PTEN, TYR, CXCR4, AKT1, PKM, AR, CA2, BMAL1, ESRRG, PTGS1, KAT2A, EP300, CCL5

Column: 12903_2024_4618_MOESM2_ESM.docx-0-Gene_names
Genes (785): ALDH2, ADM, ITGA4, FERMT1, SERPINA1, COL4A1, SMAD1, RETN, NR1I2, LIPA, ACTA2, ST20-MTHFS, HSPA5, CCL5, FTH1, SERPINH1, MMP26, MSX2, TREM1, DEFA1, DSPP, LY96, MFSD1, GSTT1, HP, CD79A, METTL25B, SLPI, CSF3, PARP15, RAB28, RECK, GPT, CSN1S1, TLR4, CXCL8, CCL7, ALB, ST8SIA1, NCF4, IL12RB2, IL17F, JUN, MAP3K21, CSF2, IL2RA, ESR1, FASLG, CX3CR1, HACD1, SCN2A, ERGIC1, HAX1, VDR, PDCD1, VEZF1, PIEZO1, MTHFR, ALPL, ANGPT1, LGALS3, BMP2, PTGER3, MYD88, MMP2, TF, G6PC1, PRB2, OMP, WWC1, KAT2A, CD274, ANGPTL4, EPHA3, RAB27A, PDGFA, DNM1L, S100A8, ITGA2, PTHLH, DEFB4A, TENM2, PLOD1, IL2, BRINP3, RAB6C, EZH2, CD36, CYBA, IL13, TNFSF13B, ICOS, IL5, AMELX, TGFB1, TNXB, WNT5A, FZD8, CXCR1, BLK, COL1A1, CDKL1, TLR5, NOS2, MAP2K1, PLAU, PRRX2, KNG1, IL24, KLK4, IL22, FCER1A, DLG2, TRPS1, IL16, CSF1, PRTN3, TFF1, THBS1, AP3B1, CALCR, BEGAIN, MTFR2, IL18, FOXA1, TINF2, GREM1, TNN, LYST, CKAP2L, TYMS, MIA3, LAMB3, FAS, CD248, NLRC5, PDCD6IP, UBE3D, RUNX2, GUSB, ITLN1, KRT23, BHLHE40, DSG1, TRPA1, PIK3CG, COL3A1, ITGA11, CDH13, SIRT1, ADIPOQ, FFAR1, TNFSF10, COL5A2, PTGS1, TLR2, NPY, NCR2, TNFAIP3, GRID1, GPR141, GDF15, SLC23A1, CIB4, OCA2, FHOD3, MAPK14, FCAR, LTF, CST7, CD28, IL6R, TPD52L3, IL33, HDC, FBN2, BPI, P2RX7, VEGFB, CTNNB1, IGSF3, SOD2, SERPINF1, MAPK8, C4A, PCSK9, FGF10, PPARG, CASP1, EBI3, HLA-C, ICAM1, SPON1, DAOA, CLIC5, DLX3, ATL1, MCRS1, ENG, ABCA1, AMTN, BCL2, CX3CL1, POU5F1, CD19, NOTCH3, PELP1, FBXO5, ADAM17, FAM135B, RGMA, IL1B, FBXO38, IGF2R, IL1A, GOT1, CSMD3, SACK1H, KDR, ANTXR2, KDM4B, CD63, SLC24A4, CYCS, LAMA3, TNFRSF1B, CDKN2B, IL17A, KCNQ5, PTGS2, TP53, MMP24, ZNF524, CCL2, S100A4, PARN, PTTG2, PKN2, MDN1, WWTR1, JDP2, CCR2, MMP8, NHP2, AQP3, FCGR3A, VCAM1, RYR3, HTN1, POSTN, PLEK, IL6, IL36G, CTSB, ESRRA, ITGAM, SLC38A3, IL17RA, PTGER4, LTBP3, TGFB2, FGF2, CXCL12, PHEX, KCNK1, LBP, CTC1, MAPK3, COL17A1, BSG, DEFB1, EVX2, TNFSF12, IFI16, THSD4, SCN4A, HGF, SOD1, IDO1, CEMP1, HRH1, CTRL, CASP7, RELA, CHI3L1, DKK1, CCND2, CDH2, SETMAR, CLPB, TIMP1, PADI4, VPS11, PSMA8, GZMB, L2HGDH, COL1A2, SOS2, GAPDH, ECE1, ALPP, WDR72, DUSP1, CALCA, SELE, DCST1, RHOA, HTN3, ATF4, IGF2, ITGA1, LGALS1, GLT6D1, TGFBR2, HLA-A, TIMP2, ADIPOR1, FGF7, IGL, SRP54, CMTM8, NPAP1, UHRF2, ADAMTS15, KCNJ16, ADIPOR2, AGER, PRKAB2, SERPINE1, MMP19, LRG1, NIN, SS18, MMP25, CCDC13, THBD, MAPK1, C1S, LTA, CYP1A1, TRIM25, MDH2, SLC52A2, NFE2L2, AP1S3, TLR1, PTGER1, PTEN, FGFR2, S100A12, TUG1, LPL, ANKRD30A, LAMA2, ACE, CTSK, GHSR, PADI2, TNFSF11, SPP1, ZEB2, VTN, SOST, DAB2IP, LRP1B, LAMC2, MMP13, CD40LG, ITGB6, LCN2, FCGR3B, RIPK2, CMA1, CAV1, ADGRE1, ELN, WRAP53, ZNF469, FCGR2B, GRN, CFH, CTSD, BMP8A, TIMP4, RTEL1, FGF3, CCN2, PRDM5, MMP14, JAG1, HLA-DRB4, SERPINA3, FOXP3, KIAA1328, SLC37A4, CTSL, HAL, IL1R1, CP, ELANE, CTSC, ERC2, SIRT6, HSP90AA1, GSK3B, TLR10, TRPV4, CST3, TCIRG1, ZNF579, IGFBP5, KDM1A, SBDS, CD40, ITGAL, ADCY10, TUFT1, EGLN1, NFKB1, NOD2, ADRB3, ACVR2B, ARHGAP18, SOCS3, TGFBI, MME, HLA-DRB3, GPD1L, GLDC, MYC, FAM47A, SLC17A5, TIMP3, SEMA3D, APOE, SUMF1, ICOSLG, AMBN, TFRC, CRACR2A, ASPN, IFIH1, TNFRSF10D, SIGLEC7, LNPK, HLA-DRB1, PTGER2, NKAIN2, DEFB103B, SLC52A3, SPRY1, IL1RAPL2, BIRC5, TH, SELP, FDCSP, HMX3, KLK11, SMURF1, EDIL3, FGL2, HSPA4, LEPR, NLGN1, IL33R, GSTP1, GRIK1, IL11, ETAA1, NPM1, FGF1, THNSL2, FN1, MBD2, IL23A, C1orf87, BCL2A1, NTF4, FIZ1, CD44, GSR, SEMA6A, SOCS1, PECAM1, NAMPT, CCL18, CD80, HLA-DRB5, TNFRSF1A, SEMA3A, TPGS2, SMAD3, H2AC18, NLRP10, AHSG, IGF1, CASP4, IL1RN, CD14, GORAB, NELL1, DCN, RARRES2, GPR68, ITGA8, IL12B, NOTCH2, CTSS, TGIF1, INS, PGPEP1, DKC1, COL5A1, SNTB1, SOX9, C5AR1, TGM1, EPO, SELL, GHRL, CXCR4, MMP3, HIF1A, ITGB1, C1R, FERMT2, NFATC1, BMP7, CAMP, MTOR, CNR1, TGFA, NOD1, IGFBP3, PF4, ENAM, DPP4, SP6, DLX5, EGFR, MEFV, CCL21, FCGR2C, P3H4, CXCL6, PIMREG, IL10, PLG, MPO, IL3, DOCK8, ODAM, DPP7, HPS3, VAV1, CCR5, ACP5, S100A9, F2RL1, TTLL11, ETS2, ANGPTL2, CCL11, FRG1, CXCL10, KRT18, HSPD1, CREB1, NMUR2, LRP12, HMGB1, MMP1, EFEMP2, HS6ST2, C5, PLAT, VPREB1, BCORL1, ITGAX, YAP1, BDNF, HLA-DQB1, ESR2, FERMT3, CD4, SOS1, FBN1, MMP9, CRP, PIK3R1, TMSB4X, HSPB1, CCR6, SFTPD, IGF1R, NOP10, LACTB, TERT, TNFRSF11A, TBC1D1, IL12A, ITGB2, SOCS6, KRT1, IL37, IBSP, PLTP, HNF4A, RIT2, GATA3, UNC50, BMP1, HLA-DOA, ITGA6, STT3B, IL7, CST1, PLAUR, WDR73, GC, HLA-B, GAA, CASP3, MTHFS, IL4, OSM, AGT, CNR2, HSPG2, USB1, CAMK4, PON1, FGB, CXCR3, CTLA4, HAS2, PGLYRP1, NME8, OTOF, SP1, KDM6B, HTRA1, ADGRG6, MIF, GSTM1, G6PC3, IL1R2, ADAMTS4, FNDC5, TRAF6, TGFBR1, MBL2, PTX3, ZNF860, AEBP1, FTL, PTGDS, HARS1, FCGR2A, CCL20, STATH, TNMD, IQSEC1, NRP1, SAV1, IFNG, MMP12, FBLN5, IFNGR1, MYLK, CEBPB, DMAC2L, PLXNC1, RBFOX1, CDC42EP2, CXCL1, NOS3, CXCR2, SLC35C1, EDN1, CAMTA1, GPN1, CCR4, HTR4, TNF, TNFRSF11B, FBLIM1, ROBO2, NKX3-2, CDKN2A, PTK2, ADAM28, PKP2, CHRNA7, SFRP1, LPO, SIGLEC5, IL4R, CTSG, SNRPN, PTPRT, HEY2, FOS, MYH11, CCR1, MMP7, CSMD1, FPR1, DEFA4, PDGFRB, VAMP3, ACTN2, GNRH1, OCRL, LYZ, ILK, CCL3, ODC1, AGTR1, NKAIN3, CHD1, VEGFA, OSBPL10, EGF, WAPL, EGR1, BMP4, PIK3C3, BMP6, H3C14, CAT, HEY1, FMOD, DEFA3, IL6ST, BGLAP, SPARC, SERPINB2, LBR, NOTCH1, GDF5, PROM1, HMOX1, CDH1, NLRP3, ARHGAP6, IL36RN, RAC2, NCF1, TWIST1, MEPE, PDGFB, SMURF2, RPS27, SP7, FAM20A, SEL1L, PLEKHG7, ACTN1, GJA1, ZNF385D, DMP1, RGS2, FAM180A, TLR9, ETNK2, VCAN, PRSS57, CYP2E1, CTHRC1, MAP4K5, AKT1, GGT1, NRSN1, GFI1, GAD2, HYCC1, WDR36, SLC6A4, ALOX5, IFNL1, IL34, PUS3, LEP, CDKN3

Column: 12903_2024_4618_MOESM2_ESM.docx-0-GeneCards
Genes (779): FN1, CCL18, TNXB, ALB, PELP1, MTOR, TPD52L3, FGF7, DKK1, MMP19, TNFAIP3, EGFR, LYST, GFI1, NCF1, PUS3, TNN, COL4A1, EGLN1, IL36RN, CTLA4, PIK3C3, S100A9, TNFRSF1B, ESR2, BMP7, S100A8, TRIM25, DLG2, WWTR1, SLC23A1, SOCS6, CCDC13, FIZ1, NLRC5, SERPINA1, TYMS, SEL1L, F2RL1, IL4, TRPV4, TREM1, HSP90AA1, PRDM5, LY96, LEP, CYP1A1, KAT2A, COL5A2, SMAD1, MMP24, FZD8, SIGLEC7, ADIPOR2, RHOA, PTEN, MAP2K1, PGPEP1, DEFA1, IGSF3, TRAF6, SNTB1, EGF, GPR68, GHSR, CST7, DLX5, WDR73, GPD1L, NR1I2, MTHFS, IQSEC1, ICOSLG, FAM135B, CCR4, TH, IL23A, LIPA, NLRP3, WDR72, CCR2, FGF10, BMP8A, SEMA3A, CTC1, NOP10, ALPP, CRP, TRPA1, TTLL11, SFTPD, CYBA, CDH1, ITGA2, SERPINF1, NAMPT, FERMT2, PF4, PTGDS, RAB27A, GAPDH, ZNF524, NLGN1, CXCL1, VPS11, SERPINE1, VTN, CDH2, ILK, CHD1, CCN2, BCL2, SOX9, IL12RB2, ANKRD30A, P3H4, IGF2R, WNT5A, IL18, CSMD3, CSF2, RBFOX1, RIT2, IGF1R, NOD2, LPL, AGTR1, MCRS1, GAD2, ARHGAP6, VAMP3, MMP3, CTSC, CCL21, EPO, IL1RN, GUSB, LGALS3, PRB2, PKN2, CASP3, SMURF1, CD19, KIAA1328, ST20-MTHFS, MDN1, ADGRG6, PDGFA, BDNF, IL22, ADCY10, CD274, FAM180A, CLPB, TNMD, ENAM, DAB2IP, NFKB1, DKC1, CHI3L1, CRACR2A, MMP12, COL5A1, FBN1, HSPD1, AP3B1, OCA2, TUFT1, SERPINH1, AEBP1, ACTN2, RIPK2, IL6ST, ADAM17, FGF1, TLR1, STATH, HSPB1, VEGFA, BHLHE40, EFEMP2, CNR2, FGB, IL10, SP6, RARRES2, UBE3D, BCL2A1, ITLN1, WAPL, NTF4, TBC1D1, CEMP1, PRSS57, TIMP1, TIMP2, COL1A2, YAP1, LTBP3, CSN1S1, MME, ATF4, LAMA3, GZMB, ENG, CXCR2, VEZF1, G6PC1, AP1S3, TGFB2, VDR, CCL3, TF, EDIL3, PCSK9, SLPI, EGR1, SEMA6A, CDH13, IGF2, GDF5, FTL, FASLG, RETN, TCIRG1, IGFBP5, TIMP4, SLC35C1, G6PC3, CDKN2A, ANGPTL4, PTGER2, C1orf87, RAC2, GSTT1, NOTCH3, BMP2, THBS1, ITGAM, IL7, TPGS2, CSF1, TINF2, CTSL, MYH11, PRTN3, AGT, CCL11, ECE1, GLT6D1, NELL1, NLRP10, CYCS, NRSN1, SOS1, CTSK, MYLK, HLA-DRB5, CTNNB1, SAV1, ERC2, CMTM8, BLK, COL3A1, MFSD1, CLIC5, H3C14, PLEKHG7, CD80, NCR2, SOS2, IDO1, SP1, HLA-B, HLA-A, MAP3K21, IL33, MAPK8, ELANE, OSBPL10, FFAR1, CST3, PTGER1, PLOD1, GPR141, HP, HLA-DRB3, CSMD1, IL17A, BRINP3, FCGR2A, PRRX2, ANTXR2, SERPINB2, HYCC1, CST1, CCR5, DCST1, OTOF, TNFRSF1A, IL1RAPL2, CTSB, IL2RA, CDKN3, PTPRT, SLC24A4, LPO, PTGS1, ESRRA, HEY2, FBLN5, CXCL10, CREB1, DUSP1, BEGAIN, IGF1, CCL2, HSPA5, CAMP, RUNX2, HTN1, PDCD1, CAMTA1, LRP12, VCAM1, TMSB4X, CP, ROBO2, PIMREG, PLAT, IL1R1, THNSL2, ITGB2, CTSD, FBLIM1, BPI, FCAR, CXCL6, SOCS3, UNC50, TFF1, RGS2, C4A, INS, FOXP3, DAOA, ETNK2, SLC6A4, FCGR2C, FHOD3, HIF1A, NCF4, NOD1, IL24, VEGFB, SNRPN, ATL1, HLA-DQB1, HMX3, PIK3R1, CIB4, KRT1, BMP1, HEY1, FNDC5, MYC, ADM, H2AC18, SLC52A2, ERGIC1, DPP4, PLXNC1, RPS27, LRG1, SELP, HPS3, FGL2, GSTM1, PROM1, TRPS1, PTGER4, CX3CL1, THSD4, SIRT6, GNRH1, HLA-DRB4, LTA, CDKN2B, SIGLEC5, SOCS1, C5, FBXO5, DMAC2L, ST8SIA1, MAPK1, NOS3, CD36, IL1A, MMP2, DNM1L, PGLYRP1, DLX3, KDM4B, TNFSF11, IL1R2, MMP26, KDR, S100A4, SOST, SFRP1, ZNF385D, CX3CR1, ACVR2B, ACTA2, PLAU, NRP1, DMP1, PADI2, TGIF1, RECK, SOD2, GSR, CFH, KDM6B, NOS2, GLDC, TERT, MSX2, DEFB1, GOT1, DOCK8, SBDS, IL36G, NOTCH2, HSPA4, ITGA8, WRAP53, GHRL, NFE2L2, IL33R, FERMT3, PTGS2, ITGA4, SOD1, SETMAR, TNFRSF11B, PTGER3, MTHFR, SIRT1, CNR1, NME8, CTRL, BGLAP, MAPK3, MMP1, MBD2, PLTP, CXCR3, TLR4, CASP7, EVX2, DPP7, RYR3, ITGA6, JUN, LNPK, C5AR1, NPAP1, CCL20, ELN, ZNF579, MMP13, IL5, PKP2, KRT23, MIA3, TLR9, MYD88, CEBPB, LBP, FGF3, IL12B, SLC17A5, CKAP2L, NIN, IFI16, IL1B, NPY, CD14, CYP2E1, EBI3, FCGR3A, RTEL1, ADGRE1, PLG, FERMT1, IGL, CD4, HMGB1, IBSP, CDKL1, TLR5, ITGA1, GSK3B, BCORL1, SPON1, TNFRSF10D, RAB6C, CCR1, AMELX, OSM, IL16, TUG1, METTL25B, ARHGAP18, GATA3, ITGAX, FOXA1, MMP25, CD40LG, LYZ, NPM1, KRT18, PDGFB, IL37, KNG1, HAS2, HTRA1, RELA, PLAUR, MEPE, HTR4, APOE, ALDH2, C1R, GAA, GRIK1, IL13, ACTN1, ZNF860, GORAB, AGER, SS18, OCRL, ITGAL, CXCR1, IL6, CAV1, SCN2A, STT3B, ETS2, MAP4K5, AKT1, MTFR2, EDN1, IL3, FAM20A, CASP4, ODC1, VAV1, DEFA3, HTN3, HMOX1, ITGB6, ACE, FGFR2, IL34, TGFBI, LCN2, KCNQ5, SACK1H, SRP54, CTHRC1, TNFRSF11A, COL1A1, CDC42EP2, CD63, GRN, MDH2, KCNJ16, SPRY1, P2RX7, CD248, CTSG, IFNL1, FAS, MMP8, FCGR3B, LAMC2, POU5F1, TP53, KDM1A, IL17RA, FDCSP, CALCR, ADIPOR1, LBR, MEFV, CCL5, NOTCH1, CD44, LACTB, DEFB103B, ADRB3, DEFA4, CCND2, IGFBP3, ACP5, DSPP, KLK4, AMTN, HSPG2, IFIH1, MMP9, CD79A, SLC37A4, TGFB1, LTF, TFRC, CHRNA7, KLK11, PARN, GC, MMP14, TGFBR2, LAMA2, ZNF469, ANGPTL2, CSF3, VCAN, GSTP1, PTHLH, TGFBR1, MMP7, RGMA, BMP6, FOS, HNF4A, BMP4, SEMA3D, SUMF1, HGF, IFNGR1, CTSS, ODAM, GREM1, TNFSF12, JAG1, LGALS1, AHSG, EPHA3, IL17F, TIMP3, PLEK, CXCR4, ITGA11, PDCD6IP, HAX1, IL12A, TGM1, CD28, MIF, ASPN, FGF2, LEPR, HLA-DRB1, PECAM1, FRG1, IL4R, NKX3-2, ITGB1, OMP, SMURF2, ANGPT1, USB1, TNF, ADIPOQ, TNFSF13B, FCER1A, DEFB4A, GJA1, GPT, AQP3, BSG, FAM47A, CAMK4, CCR6, CALCA, VPREB1, FBXO38, TLR2, SPP1, SELE, SP7, SMAD3, L2HGDH, IL2, C1S, PDGFRB, HACD1, SCN4A, ZEB2, WDR36, GGT1, ICAM1, KCNK1, TNFSF10, EZH2, PSMA8, FTH1, TGFA, HRH1, NKAIN2, ABCA1, HLA-DOA, POSTN, SELL, GRID1, PRKAB2, AMBN, TLR10, RAB28, PARP15, NFATC1, ADAMTS4, CD40, BIRC5, IFNG, SLC52A3, PADI4, SPARC, CXCL8, COL17A1, ESR1, MBL2, TWIST1, FPR1, PON1, PTTG2, DSG1, UHRF2, CAT, CCL7, CMA1, PHEX, NMUR2, CXCL12, HLA-C, DCN, LAMB3, NHP2, PPARG, ALPL, S100A12, ETAA1, ADAM28, ADAMTS15, WWC1, PIEZO1, PIK3CG, NKAIN3, THBD, MAPK14, HS6ST2, LRP1B, GPN1, PTK2, GDF15, MPO, PTX3, JDP2, FBN2, SERPINA3, FCGR2B, TENM2, IL11, ICOS, IL6R, FMOD

Column: 12903_2024_4618_MOESM2_ESM.docx-0-drugbank
Genes (12): VEGFA, CASP1, SLC38A3, CASP3, MMP9, NOS2, CYCS, HAL, HARS1, HDC, ALOX5, IL1B

Column: 12903_2024_4618_MOESM2_ESM.docx-0-MIMO
Genes (8): IL1A, GLT6D1, LTF, ITGB2, NOD1, ESR1, PRTN3, IL18
